Source: Rummagene, which extracts columns of genes from supplementary tables. Genes are given as human symbols even where the study used another organism, and not in the table's order.

Genes (10): ATP5PF F10 F11 F12 F2 F3 F5 F7 F8 F9
Column: 10489_2020_Article_1831.pdf-12-Table_18_Statistical_Analysis_of_Haralick_features_that_are_extracted_for_normal_COVID-19_and_Viral_pnenumonia_lung_images_200_images; 10489_2020_Article_1831.nxml--Unnamed_0
Caption: viral pneumonia and COVID-19 are analyzed. From this analysis, it is concluded from Tables **18**  Statistical Analysis of Haralick features that are extracted for normal, COVID-19 and Viral pnenumonia lung images (200 images)Haralick featureF1F2F3F4F5F6F7F8F9F10F11F12F13F14

Paper: PMC8852781
